Paper: PMC5797831
Gene lists read by software from the paper's tables and supplementary files (Rummagene). Names were converted to human gene symbols, whatever the organism studied; row order is not kept.

Column: CAS-109-363-s004.docx-0-Gene
Caption: data analyses revealed that eight genes were upregulated in DYRK2‐depleted cells (Figure 1A; Table **S1**)  Click here for additional data file
Genes (8): CDK14, PPM1K, ACP3, TMEM26, ANKRD36, IQCN, VXN, CAV1
